Paper: PMC13755439
Gene lists read by software from the paper's tables and supplementary files (Rummagene). Names were converted to human gene symbols, whatever the organism studied; row order is not kept.

Column: 41467_2026_78232_MOESM1_ESM.pdf-2-Unnamed_0
Genes (6): CX3CR1, ATP1A2, SEZ6L2, CD53, P2RY12, CSF1R

Column: 41467_2026_78232_MOESM1_ESM.pdf-2-SLC32A1
Genes (10): GRIN1, GRIN2A, PDGFRA, SLC17A6, LHFPL3, PCDH15, SLC6A1, GAD1, VCAN, SOX2

Column: 41467_2026_78232_MOESM1_ESM.pdf-5-NCAM2
Genes (11): NPRL3, NDRG1, EDIL3, BRD1, CHKB, SELENOO, ENPP2, DOCK5, SCD5, KCNH8, PDE1C

Column: 41467_2026_78232_MOESM1_ESM.pdf-6-MALAT1
Genes (9): RBFOX2, PCDH9, CHD2, RERE, SRGAP2, ZBED4, PLCL1, PDE4B, GLCE
